Paper: PMC8299023
Source: Rummagene, which extracts columns of genes from supplementary tables. Genes are given as human symbols even where the study used another organism, and not in the table's order.

Column: ol-22-03-12928.nxml--Gene
Caption: among different treatment groups. The primers used in the qRT-PCR analysis are listed in **Table I**  Primer sequences used for reverse transcription-quantitative PCRNOTCH2NOTCH3MYCCCND1BAXCASP3CASP9GAPDH
Genes (8): CASP3, NOTCH2, CASP9, GAPDH, CCND1, NOTCH3, MYC, BAX
